Paper: PMC8268446
Gene lists read by software from the paper's tables and supplementary files (Rummagene). Names were converted to human gene symbols, whatever the organism studied; row order is not kept.

Column: 13223_2021_Article_571.nxml--Gene
Caption: rs2243250 interacted with maternal atopy to elevate CBIgE levels (OR = 1.41, P = 2.**6**)  Interactions between the nine SNPs and maternal atopy for CBIgE elevationIL13IL4ADRB2FCER1BIL4RA
Genes (5): ADRB2 MS4A2 IL4R IL13 IL4
